Source: Rummagene, which extracts columns of genes from supplementary tables. Genes are given as human symbols even where the study used another organism, and not in the table's order.

Genes (865): PURB CCAR2 SS18 NNT MIPEP SCCPDH LCMT1 BCKDHA VTA1 UNC13D AGPAT5 ALG6 FNTA SEPTIN11 DLST GOLGA3 RALGAPA1 TUBA4A SMARCAL1 TP53RK CTBP1 PRCP PGGT1B KDM6B GGACT CHMP1A PPIL3 MIOS PPTC7 KAT7 NSF ARMC8 TMEM263 LMNB1 FBLL1 NDUFS2 PIGS CD47 TXNRD2 ANO6 NIBAN2 VPS33A PLEKHF2 PLEC PTPN12 MMAA RNF113A DPF2 HLA-F KGD4 PHKA2 FBH1 RALGAPB HEBP1 TMED5 CTDSPL2 NCOA5 CSTB ICAM3 NDUFS5 AGPAT3 ANP32B EFR3A PHC3 COX5A SDHC CEMIP2 FNBP1 APOOL NAP1L4 LIPA PBRM1 DENND4A ZMYND11 AK3 EBI3 NTHL1 PRKCSH ACTB BCOR PIP4K2B MPV17 FERMT3 SDR39U1 SNF8 SLC7A6 CWF19L1 PEF1 STAG2 UBLCP1 MTMR1 DDX17 IMPACT PAFAH1B3 TMPO TOMM40L MOB4 NFKB1 NDUFA10 USP24 MBP GNPDA2 DIABLO LSM4 SETDB1 ARHGAP27 SP3 UBTF SSB PPA2 HAGH PPOX ARID5B NQO2 PRDX6 EWSR1 GCDH TSPAN14 BCL2L13 RPA2 HDAC4 SUCLA2 VRK3 SEC62 ATF1 CD44 RTCB SARNP COQ9 ITPRIP PRKDC MAP2K4 MAP4K4 MOB1A ARHGEF7 SLC25A11 NRM COX6C SETMAR RCAN3 ACADS STK4 MT-ATP8 PDK3 UFC1 HSD17B10 TMBIM6 ARID1B PRRC1 MCCC1 RHOF AKT1 CBFB SEC11A HMGN4 DBNL ADPGK NDUFA3 RAB5C PCNT NDUFA13 FIS1 CAPZA1 CBX8 VPS52 AP4S1 DOCK10 METTL18 CWF19L2 STXBP2 GANAB CARD19 TRAF4 GFER ARF5 H4C1 VPS36 SMARCC2 RAP2B RHOT1 LSM2 NDUFS8 EEFSEC RRN3 CETN2 RCOR3 BCL2 HOOK1 RELA AGK XIRP1 CYB5R1 PRKAR1B MAGOH COXFA4 NFKBIB BRD7 RNH1 FTL CCNY CA1 CYC1 OCIAD2 MYH11 HNRNPD NIN VPS25 SUMO3 NDUFA11 EPM2AIP1 SLC25A20 UBE2V2 HPF1 ANKRD44 LRRC47 PLGRKT MPP1 XPC RASSF5 ATG5 IBA57 FCSK ALDH4A1 RAB24 PPP1R12C SIKE1 ETFB RFX1 AMPD2 NDUFA8 MIS12 PPCS DRAP1 NDUFV2 ATP1B1 MARK2 IKZF2 APMAP NDUFS1 PLPBP CXorf38 LEMD2 SP1 VCPIP1 SELENOS SPCS3 PARS2 PDPR CDIPT NDUFA12 SEC22B VAMP2 UBE2V1 NDUFA6 SFXN2 QKI NDUFB10 PCYOX1 TXNDC12 TARS3 FCHO1 ATL3 KRT6B USP5 HMGA1 NDUFA5 MYO5A COX6B1 COX7A2 NECAP1 HSDL2 PAG1 ARAF DIAPH1 UBA3 TRAPPC1 MMUT TDG MSN RSBN1 RAD50 CUL5 CSK NDUFB9 CD27 PCYOX1L SIN3A CD6 IARS2 GNAS CHD5 ODF2 ISCA2 LIMD2 ACADVL MTRES1 DSP ZFAND1 SLC9A6 H1-4 APRT LNPEP HNRNPA3 AGO3 NUCB2 SPCS2 SNU13 NIPBL BCAP31 LCLAT1 C16orf54 PLEKHO2 COMMD10 SUCLG1 NUFIP1 DDX39B PTPN6 PNKP FXN ATAD2B SART3 SMARCE1 CELF2 TAF2 RASAL3 ZNF148 PTPRC GNS TBCB RABL6 AKR1A1 CLPTM1L USP47 PDXP HBG2 ARMC10 RPS6KA4 HK1 MYO18B RHOA PPP6C MPP7 CD7 OXSR1 EGLN1 COX7A2L ELMOD2 CBR1 CCAR1 NAXE SYNJ2 ESYT1 GPR183 ASH2L TSNAX BORCS7 SMARCD2 AUH ARID2 RPA3 H3C15 TMED7 IFIT1 VPS39 SELENOF TLR9 MAP3K2 UQCC4 OTULINL SUB1 HDDC2 RABIF GIT1 TMX3 IRAG2 DNM3 PRKCA PITPNC1 ZNF384 SRP14 BRD4 HADHB GABPB1 CAND1 MT-CO2 UXS1 UBA2 RASSF3 CPNE1 CCDC93 ALG11 GNA13 LEF1 C2CD5 RAB11B STRN DSG1 STAP1 UGGT1 ALG3 ECHS1 NHEJ1 HDHD3 DEK NCK1 TARDBP ARIH1 UQCRC1 NDUFB1 ALOX5AP EXOG TBC1D13 ACSF3 SEC23A RHOH ENPP4 NUCKS1 RHOG PPM1B TSLIG3B CYP20A1 LSM8 HNRNPUL2 POGLUT1 ERAP2 ZNF787 PGM1 TGFBR2 SRSF4 SLC25A40 FAM32A RFX5 HECTD3 ECHDC1 XRCC6 RDH14 SMARCA2 GSTM3 SMCHD1 RIPK1 NEDD8 SAE1 BTF3L4 MAP1S RABEP2 PTEN RBBP5 CHMP6 NAGK ADPRS NDUFB3 ATE1 PTGES2 GIT2 RUFY1 NDUFA7 MGST3 TRAT1 CXXC1 DUSP3 PURA PRAF2 TTC39C FNTB LYPLAL1 NDUFA2 ACSF2 SMARCB1 UBA1 MRE11 ATP5PO LCP2 GCC1 BLOC1S5 ACAD8 FMR1 H2AX CPNE3 ETFA GNG2 CYBC1 PDS5B NSD3 ADSL PSD4 HNRNPR TOP2B TOR1AIP1 SDHB MPLKIP MYC NCBP3 UBE2N USP9X TAF6 LBR NDUFV1 GATD3 ZFP91 RPS6KB1 FLII UBE2G1 NLRC3 NCOR1 PEBP1 CHD2 DIAPH3 COMMD5 ZZEF1 DHRS7 STAG1 PDHB TMED2 MBLAC2 UQCRQ PDHA1 NBAS HSPB1 LYSMD2 ANPEP STAT5A CNST HBB DPP7 LDHB DIDO1 PPP2R5E PRXL2B SLC25A12 BCL7C MYLK ACTA1 SCLY HADHA NUDT3 BACH2 TIA1 CTCF CISD1 TATDN1 MAX SVIL ACIN1 TRAPPC9 PRAG1 POLR2M PHF23 BLOC1S1 EMB PDCD10 PITPNM1 MFN2 ITPR1 LACTB CTSA SQOR MLYCD ANK3 BRPF1 NDUFB8 TFEB CNOT7 ACYP2 ETFDH FKBP1A MT-CO1 HEXA GBE1 YY1 EIF4A2 APAF1 CHTOP KRT2 CCDC154 HIP1R COX4I1 TAOK3 AP2M1 TTC19 SNAPIN UBXN6 IDH3G CREB1 IL7R PRKAA1 HSDL1 ARL6IP5 CLN6 LSM6 COQ8A SNX2 HIBADH SP2 PHPT1 MT-CO3 XPA MACROH2A2 GAK STK24 NAA16 NSFL1C SMAD4 THNSL1 ACADM OSBPL8 TCIRG1 MATK BAX PGK1 ELF1 TRAPPC10 CDC42SE2 MAZ AHCYL1 TERF2 MDP1 TMEM43 LANCL2 CORO7 COX5B NME3 MAU2 RPRD1B APOO MT-ND1 NDUFB7 THAP11 TAF5 DOCK8 ISOC2 KAT6A DNAH8 PIGT NEK7 RMND1 PRG4 NDUFB5 SETD1A TFAM PAK2 AGMAT ITSN2 JADE2 SHC1 SCAMP1 PDCD6 SACM1L PRMT9 GPD1L ZGPAT ZNF143 TSSC4 ECH1 SEC31A NDUFS3 NDUFS6 RAPGEF1 HMG20A METTL2B MORC3 PGRMC2 H6PD PTRHD1 RNF7 CNPY3 METTL14 LYPLA2 DFFA SUN1 CENPC FOXK1 VEZF1 PCCB GLYR1 ASAP1 OXSM DNPEP ABAT SUDS3 WNK1 ACADSB PANK2 MOGS ATP5MG PDK1 CENPV EPS15L1 DDI2 RNF13 PRPSAP1 SOD2 BLOC1S4 SNX15 CDS2 LRRFIP1 XRCC5 TFCP2 DYNLL2 HMGN1 LMNB2 DGAT1 SDHD LMAN2 PLCL2 ESYT2 NUTF2 SLC25A46 COQ6 SERPINB10 KAT8 CD320 VPS28 AGO2 TMEM245 PPP1R12A UTRN OAS1 ABHD10 TRNT1 MAVS ARB2A CEP290 TBC1D17 VPS26C INPP5B PRKAR2A NDUFS7 CDK3 CREBBP WDR5 SAP130 NDUFA9 HNRNPA2B1 BLVRA RAB22A USF2 MORC2 RDH13 NDUFB4 LPXN SBSN ECI1 GLB1 ABRACL NIPSNAP2 NDUFS4 TMPPE ARPC2 PSMB8 RALY RAD21 ZNF24 PPP6R1 PDLIM5 IVD FAHD1 MAN1C1 GMEB1 NRAS CRELD1 SRSF1 OPA1 TAF7 SUMO2 TMEM205 C2 ACOT13 RBM15B PREP RBMXL1 LSM7 NADK2 NT5C2 STX17 RPA1 MACROH2A1 MSI2 CEP57 NFATC3 SIRT5 GNB1 HIKESHI FOSL1 YLPM1 HTATSF1 DTNBP1 MTMR9 DNAJC8 TMEM65 CHD3 VPS11 CARMIL2 HIBCH MAP2K1 IST1 SDHA NUMA1 SLC41A3 C19orf53 SUCLG2 TBC1D9B ACAA2 PPIA TMED1 PTBP3 SNX3 TAF4 HADH BANF1 HDHD5 PITHD1 MEN1 CLEC2D WDR44 PSMB10 MYH14 CFAP20 NTPCR HLA-E DCD PAFAH1B1 TAF15 STK26 OTUB1 UQCRC2 GNB2 UQCR10 RORC NUBP1 CENPB DDX23 ERGIC1 GABPA ASPSCR1 BACC1 YY2 FNBP1L VIM WDR82 PRPS1 ALDH5A1 ACO2 PSME2 BCAT2 NUDT19 CD2AP HLA-DRA SYNJ2BP PPM1F PRKRIP1 ATRX MAPKAPK2 CALML5 UBE2F STRIP1 FGFR1OP2 PTPRCAP STIM1 C8orf82 CEP135 CBX1 UQCRB IGF2BP2 MT-ND4 CBR4
Column: mmc3.xlsx-Thp_vs_Th0_Unique_Down_at_72h-Proteins_detected_as_differentially_expressed_between_Th0_and_Thp_and_down-regulated_in_Th0_when_compared_to_Thp_at_72h_not_detected_in_24h

Genes (1090): BAZ1A TBL3 FSCN1 TTI1 VMP1 RPL13A MRPS6 KNOP1 LSM14B RMDN3 WDR55 ZBTB11 TK1 POP1 HNRNPDL RBIS CHAF1B RBM19 RPL7 NVL DIMT1 ZNRD2 HSP90AA1 RPL37A EMC3 SLC25A33 WDR43 IREB2 EYA3 JMJD6 GTF3C3 PAM16 LMNA UHRF1 TMEM126B SEC63 HUWE1 RUNX3 SHKBP1 TRAP1 FAM241A NOP14 MAP4K5 DHX33 TMEM41A NOL11 DDX3X EIF4G3 COA7 DCAF1 FNDC3A FASTKD5 MRPS5 PALM2AKAP2 GNA11 RBM28 EEF2 COIL CERT1 CD226 SRFBP1 AHSG DHCR7 NUCLEOLIN NACA TRMT1 ASF1B DDX41 AUP1 GTF3C1 PTCD3 SGPL1 BCL2L1 FUNDC2 RANBP2 MRFAP1 GPR171 MRPL41 WDR75 THADA URB1 HK2 AFM DDX18 IPO5 MTFP1 SEL1L TBL2 NCAPD2 BRD2 ANAPC1 DNAJC10 ALDH18A1 GFPT1 ACACA ETNK1 EZH2 LRRC59 GRSF1 ZNHIT3 DNMT3A EBNA1BP2 CENPF EIF2A DHPS DNAJC3 DNMT1 GOLM2 CTPS1 IMP4 NOP53 PRPF3 BPNT2 FBXO28 MAD2L1 MRPS28 PARL HACL2 ZBTB7A CLASP1 MRPL45 TRMT11 MSMO1 CDCA7L DDX50 OGFOD1 RANBP9 SRPRA WDR12 BUD23 STAU1 MMGT1 MGAT2 MDC1 REL MTPAP SPEN MRPL28 COLGALT1 MCM4 NOC4L BASP1 TUBA1C ACBD5 DDX5 PHF6 NDFIP1 ELOVL1 SPTLC1 DNAJC2 ETF1 EMC1 HSBP1 PNPT1 NAT10 APOD HM13 FKBP4 ARL1 RBM6 PAF1 GOLT1B PMPCB EEF1G BZW1 SPOUT1 TSR3 CLNS1A VMA12 RANGAP1 PABPC1 MRPL11 DDX10 BAG6 CCDC59 JUNB ARL8B CLPX OXA1L CUL1 POLR1E KCTD5 PLS1 INTS11 IMP3 UNG MRPL15 ANKLE2 GLS RRP36 ALG8 TSPYL1 RCL1 ARFIP2 ELOA KLF16 NOB1 GNG8 PCNA MSH6 SDAD1 IPO7 BMS1 MED19 YTHDF3 TOMM5 GEMIN4 SERINC1 MAFG GNL3 LARP4B ZNF598 GOSR1 TSLIG3A DHX30 MIB1 WDR6 CLUH POM121C RAB27A CSNK1D NEMP1 GFM1 TIMMDC1 CARMIL1 ELOVL5 NAF1 KLC2 MRPL10 ZC3H8 MCM5 DNAJB6 IKZF4 FDFT1 AGGF1 ACSL1 CYB5A B3GALT6 PSMB7 AATF ERG28 JAML TOR1AIP2 ZFP36L1 PDCD2 SQSTM1 CAD SLC25A32 PPTC7 RRP12 UBIAD1 XPO5 ORMDL2 UTP14A ATAD3B EDC3 PSMB6 SERF2 TMEM128 HSD17B12 TIMM50 RPL19 DCTPP1 MRPL12 NOAZFP MRPS17 CD44 TGFB1 FHOD1 YRDC PINX1 KIF15 RPL18 SLC25A6 TARS1 UBAP2 HIGD1A UTP25 HLA-A LEO1 ELAC2 MRPL17 INO80B TELO2 NAB2 MRPS9 BCCIP YBX1 DIP2B TSPAN14 KPNA3 CCNT1 G3BP1 EXD2 PFKM RDH11 PAGR1 EMC10 LRRC8C COX17 RPL29 CD82 B2M LSG1 CHD7 ABCF2 PPP2R1B STOML2 RING1 LRRC41 HLA-G MVK SLC3A2 MRRF JUND RRM1 SLC33A1 NOP2 C8orf33 WARS1 CLCC1 HCCS SMN1 PARN ZNF326 POLD3 SENP3 LARP4 TPT1 PTRH2 ATP1B1 TXLNG MRPL21 YJU2 GBP2 PTRH1 SUZ12 POLR1C HSPA6 RBM25 MALSU1 PELO MRM1 MLH1 MRPS14 MINPP1 RPL9 CD40LG GTPBP10 ZNHIT6 SLC38A1 CEBPZ TYMS PNN ECD STT3A NMD3 PRR3 CDC34 FOXP3 HELLS PI4K2A SPTY2D1 MYOF GSPT1 MRPS7 SYNGR2 CANX ERGIC3 RMI2 PUS7 PIP5K1A DUS3L SERPINH1 MARCHF5 EIF4EBP1 ATP2A2 CAPRIN1 UBE4A TCAF2 WDR3 CHD1 DDX31 SCRIB RPP30 PABPC4 PSMB5 MRPS26 NOP16 SSNA1 HAX1 EBP ZMPSTE24 P4HB PFKP NUP188 NIP7 EMG1 DDX49 TMEM165 LRG1 TMEM70 GABARAPL2 HSP90B1 TFB2M NOL12 DAP3 TTI2 POFUT1 HAT1 UTP4 APOL2 CHAC2 IRF4 CYP51A1 UBE2T VDR MARS2 PDIA6 PNO1 RSL24D1 EIF4G2 CWC25 CCL20 MCM3 TOP1 MRPS2 HNRNPAB TNFSF14 DHFR MORF4L2 RPS19BP1 NAA25 FOSL2 SLC35B2 PWP1 CAMSAP2 DIS3 SCAMP3 TFDP1 ATL2 NUDC TMEM33 OTUD4 RPS25 DHX36 BTF3 LARP1 WDHD1 RPS27 EMC2 YTHDF2 POLDIP2 TJAP1 IFI44 NAMPT DNAJB11 PAXIP1 NCBP2AS2 MAK16 CDC73 IKZF3 ATAD2 BRIX1 CEBPG GALNT2 PHB1 TTF2 AP1M2 CSDE1 EXOSC9 CDC123 JAK3 MCMBP TIMM17A ECPAS DDX56 TMEM97 MRPS31 CCDC137 ATP1B3 RCN1 MCAT ICAM2 MRPS18B CBX6 SERPING1 GTF3C5 ZW10 PFAS EEF1B2 DHCR24 SURF6 MRPL14 RIOK1 RRP1 AGFG1 LRPAP1 FOXK2 CWC22 MALT1 DERL2 USP36 BACH2 HMGCS1 TDP2 POLR1F PATL1 TXNDC5 TSR1 AAMP PDIA4 CALR NAP1L1 POLA2 MRPL47 RBM3 HPX SMC2 CD109 CLPB DDX24 MCL1 PAK1IP1 SEC23B TRIP11 HIGD2A RYBP UTP18 IRGQ DHODH UBE2S SERBP1 SLC25A10 MRPS18A MED23 CHCHD1 RPS9 KDSR GRAMD1A DNAJB12 RRBP1 CDK6 RFC4 RRP7A MORF4L1 BTAF1 MAT2A NOL7 RPL28 ZFAND5 SMG9 NOLC1 RPL7L1 C12orf43 CRELD2 TMUB1 PCLAF TMEM167A TOX4 VMA21 MCM6 EIF4B SEPTIN4 GPATCH4 EMC7 DNAJC21 NKRF MVD NUFIP2 RIOX2 TSFM PEX14 XTBD1 HEATR1 ATP6V0D1 ZDHHC13 RPL34 TOPBP1 RPS6 MRPL49 MRPL4 MRPL55 FABP5 GOLGA2 NOL6 AKAP1 IFIT2 TOMM40 ZBTB21 PYCR1 TMX2 RPL26 RABGEF1 SRPK1 ZFR RPP25L POLR1G PYCR2 TRMT10C TAP1 PPP1R10 RPL35A CDK2 AHSA1 QPCTL HSPA8 ORM1 GID8 DDX52 IER3IP1 PSME3 TFRC NCDN RPS16 RNF138 MRPL44 RANBP6 TOMM6 DDX20 GCLM SDF2L1 UTP6 REXO4 SFXN4 RPL15 BTLA ALG1 RPL36A PHGDH SMC4 HLA-C NRDC SLBP ICOS CD200 GNL2 UBAP2L NCLN KPNA2 IRF8 CLK3 MAN2A1 TIMM8B ERAL1 ATP1A1 AK6 ABCD3 SELENOI UGDH ECSIT POLR2H RPL8 GADD45GIP1 ELL CTTN ART4 NSDHL GNL3L MRPS27 NUP153 PHB2 RABGGTB RSL1D1 ATXN2L FKBP11 ZNHIT2 RIOK2 ABCF3 TRABD EHD4 PNPLA6 CHD4 HSD17B7 EAPP LIG1 ISY1 NAA15 SLC2A1 PAICS IDE SH2D2A RPL13 FANCI POLR1B PISD SON GTF3C2 ANAPC7 AARS1 IDI1 URB2 YIPF3 HSPA5 SLC38A5 NOC2L CDK5RAP2 PRMT1 TMEM214 HNRNPA1 HLA-B PPAN RIF1 PDXDC1 DDX47 RRM2 ZNF593 FBXL6 ACTR8 NOP9 MTX1 BAZ1B SEC61B FASTKD2 FAM241B GPAT4 MLF2 ATAD3A KPNA6 NPM1 DEGS1 DDX51 NSUN4 SRCAP DCUN1D5 MRPL48 DNAJA3 RPS7 SMIM12 CTU1 POLD1 ORMDL1 PRORP SESN2 MRPS35 TOP3A MRPS23 AHR PPP1CC EEF1A2 CD63 DUT EPRS1 SMARCA4 TM9SF2 TCF25 FASN ATP6AP2 NFKB2 UTP11 CLPTM1 ARMC6 SCO2 MRPL1 TGS1 ACAT2 ANKRD17 DOHH SLX9 ERLIN1 AARSD1 MRPL19 CD74 UTP3 YME1L1 PFKFB3 PDIA5 SLC29A1 MTHFD2 TENT4B NSA2 ACOX1 MRPL37 SLC16A1 HPDL SEMA7A SAMSN1 DDX28 IFRD2 PRIM2 GRWD1 ZEB1 NDUFAF1 NLN ASNS RAD18 ACSL3 DDX55 RDX FASTKD4 KDELR1 PANK3 QTRT2 IL2RG POMP HSP90AB1 LTB SLAIN1 TNFRSF4 FBXW11 ZCCHC3 MTREX CDK7 SLC25A19 APOH TTR ATP6V0A2 DNAJC7 WDR46 PDCD2L TOE1 CHD8 ACBD6 BCAT1 TACC1 IVNS1ABP HSPH1 SERPINB2 KIF21A SLC27A4 NAA50 ACSL4 RLIG1 METTL1 MCM2 DHX9 GTPBP4 SLC7A5 NGDN WDR74 LONP1 CCDC86 MRPL3 TNPO3 TFAP4 SLC1A5 ATP13A1 POLA1 ALG5 KCTD10 RRS1 SYAP1 MRPL43 PVR MRPS25 EIF4A1 GRPEL1 MRPL50 PRRC2C STX12 RFT1 PC TAGAP DESI1 CERS2 SEC24D MRPL34 LTV1 DNAJA1 IPO4 ALKBH6 NUCB1 BCLAF1 SHMT2 LETM1 DERL1 MRPL27 SMARCA5 SIRT6 PRDX4 NOL10 TNF SLIRP PGAM5 UBR5 DDX21 YIF1A SEC62 WDR36 FXR2 SYF2 ATP6AP1 HDLBP SRM MRPS16 MRPS22 NEMF MRPL22 DTD1 MAN2B1 RALBP1 HSPD1 CCNL2 C12orf57 YBX3 AGPS GPHN CSNK1E NFU1 YARS2 ANKHD1 TOMM22 FAM3C TOR1B EIF1 OGT P4HA1 PES1 TP53I11 ABT1 VSIR TOMM7 UBXN4 PWP2 TFB1M TOMM20 IARS1 EIF5B RBPJ FHL3 RPL22L1 DDX27 TTC27 SLC30A5 IPO11 LYAR SIRT1 RRP15 TIMM21 TANGO6 TRMT5 PGRMC1 RPL3 SRRM2 ZHX2 ACOT7 AAR2 NOM1 RPL27 MACROD1 PSAP KRR1 LRPPRC CCDC47 RRP9 EED NUDT9 PRMT3 BOP1 PAPOLG CHEK1 CHORDC1 FTSJ3 IMPDH2 MKI67 MRPL32 NME2 PRIM1 TMED3 PSAT1 ABCB10 SMARCAD1 LPCAT1 LRRC58 PASK ATXN2 KPNA4 NSD2 CEP170 RPL6 DNTTIP2 SEC11C RB1 UTP20 NCOA3 HSPA13 PCF11 ARMCX3 CNOT12 PRNP NPM3 HYOU1 TRAF1 TNFAIP3 MYBBP1A HEXIM1 ZCCHC9 NME1 CDKAL1 DHX37 TXLNA MRPL9 DNAH17 FAR1 APOA2 BSG ISCA1 FDPS OAT ROMO1 MANF TOMM34 TNFAIP8 GEMIN5 SLC4A7 HSPBP1 MRTO4 MCM7 NOC3L WDR4 DCAF13 CLIC4 DNAJC1 DDX54 RBM34 MRPS34 LLGL1 G3BP2 TRMT112 ZPR1 ECE1 ANAPC5 RECQL5 SLAMF1 TTC4 PUM3 QSOX2 CDC27 RARS1 POLR1A CELF1 RPF2 SND1 TRIP6 ESF1 DNAAF5 MPHOSPH10 RRP1B RBBP6 SNX17 RPF1 METTL15 METAP2 MRPS24 RFTN1 EHMT2 SRPRB NIFK BZW2 RHOT2 LUC7L MTHFD1L RPS23 CDK4 SAMD1 MRPL33 SPART CGAS LMAN1 PDCD11 TIMM44 FDX1 CD2 UPF1 BYSL RPAP3 SYVN1 PPIF POLD2 PREPL MATR3 GIGYF2 CMSS1 NABP2 SEC61A1 APOC3 STUB1 GART DCP1A PHF8 ARL6IP1 MRPL57 DNAJA4 HSPA9 ACLY LEMD3 NOL8 SOAT1 MRPL39 AFG2A
Column: mmc3.xlsx-Th17_vs_Thp_Up_at_24h-Proteins_detected_as_differentially_expressed_between_Th17_and_Thp_and_up-regulated_in_Th17_when_compared_to_Thp_at_24h

Genes (1154): NOSIP HK3 TRIM22 DENND1C SNX6 CMPK1 HDDC3 ANKFY1 SNX2 FLI1 VPS13C OSTF1 CWF19L1 CLC S100A11 LZTFL1 WDR1 ERI3 HIP1R CGGBP1 IRAK4 DSG1 CCR7 CD38 FECH TMOD3 CBR3 ISOC1 SKIC3 LHPP ZZEF1 TMT1A ESD EGLN1 LBH TCEA2 GALM HMMR LCP1 PHF1 CD28 TWF2 HNRNPH2 SNX18 MOB3A TPMT CHMP1B MYLK RECQL SSB CNTRL ASAH1 PSMD10 SRP14 PRPSAP1 EDRF1 RAB32 GPX1 CAPN2 GMIP RTCA AK5 PLCL1 CARD16 IFIT5 ZAP70 DDAH2 BCR CTSS AGTRAP RIGI OR4A15 DCXR APRT AIDA S100A4 DIAPH1 GRB2 VAMP3 ADAM10 PDLIM2 IQGAP2 METTL2B COMMD9 SERPINB8 NIPSNAP1 NFYA EIF4A2 COX5A SAMHD1 CARD8 PUDP LIMS1 POLR2M COPS7B TSPO UBA3 ERCC4 ABR PARP14 SGTB COMMD6 DBNL NT5C2 GRK6 PPIL3 EPHX2 NAAA SEPTIN9 PLPBP ADD3 MGMT NDUFS4 FCSK FGFR1OP2 WASHC4 APBA1 HMGN5 DMAC2L ZNF22 ITGAM SWAP70 SMYD3 UGP2 LGALS9 POU2F1 CMAS DRAP1 NUB1 TUBA4A ANXA6 RNF213 S100A12 SH2D1A QNG1 AK3 VTA1 EHD1 FYTTD1 SH3KBP1 IST1 C15orf40 EML4 ARL3 BAG3 STX17 SUB1 LGALS3BP LCMT1 TPRKB PPIP5K2 TCEA3 TPP1 MAP2K2 TPM4 DBI BID SLC25A24 FBP1 LPXN S100A10 SNX15 PDLIM1 SPN C11orf68 RGS10 ARRB2 RPRD1B ATXN3 TMEM63A NUBP1 PSTPIP1 PSME2 ARHGAP45 BROX BLVRB ZNF777 HDHD2 SYNE1 PRKD2 MAU2 EPB41 ANXA11 CORO1A GIPC3 IAH1 FMNL1 VPS37B ACSS1 ALDH9A1 GTF2A1 PBXIP1 FLNA MYO18A APOBR STK39 PRKCA VAT1 TAF9 SRP9 UNC119B PPP3CB ENSA ARHGDIB RABIF NFKBIB CYFIP2 CFL1 GDI1 FKBP15 CYBA ARG2 GPD1L PCMT1 DOCK11 TSN LIMD1 UNK CAPN7 GATD1 GSTM2 CPM UPP1 NEK7 N4BP1 LRCH3 PEBP1 LSP1 ZNF512 KLC4 ZNF512B PDCD6IP SH3BP1 BPGM LSM7 ETFDH LDHB PDP1 APOL3 BLM TALDO1 CA5B MARCKSL1 TAB1 GSDMD CAPG MYO5A ACTG1 RAP1B RNPEP ITGAL GLIPR2 BAZ2B BUB1B TMLHE HIKESHI IMPA1 ALCAM LANCL1 SLC4A2 LSM8 CTSC BACC1 PFKL EEFSEC NIPSNAP2 NDRG3 RGS14 DR1 SIGIRR SELENOH SH3BGRL3 NDRG2 KCNAB2 PHYKPL LIMA1 BIN2 ADD1 PRKACB RHOH OARD1 OGFR HBG2 RHOA TKT TIFA TPI1 UBA1 EIPR1 GMPR2 TBC1D10C CRYZ CASP6 MICAL1 CCDC91 CALM1 FGD3 PTPRCAP SIPA1 CYRIA HSD17B11 H1-4 APBB1IP DECR1 EVL AHSP PTPA GIT2 RO60 THEM4 LYPLAL1 SLC9A6 BPNT1 PLEKHF1 IKBKG UBE2V1 VPS28 PRCP NFATC2 ATM ACSF3 CHTF8 TSTD1 PPM1B PSMB9 PYHIN1 BCKDHB CASP10 PPP6R1 MAF1 MAN2C1 ARL2BP SBSN NCF2 GIMAP5 CDC42 TARS3 H1-0 ALDH6A1 SPTAN1 PHPT1 NMI STK38 GRAP2 GP9 TMEM263 ABRAXAS2 TTC39C LMO7 KIF1A GYG1 PRPS1 ECI2 VAMP8 MOB2 TRIM21 PTER PHKA2 AIF1 SP4 RAB24 DEF6 MCTS1 PPP3CA APPL1 CCS DSTN IL16 COTL1 ARHGAP4 ORAI1 KBTBD11 RASSF2 APBB1 ARG1 SKAP1 HDGFL3 ACAD8 STK10 MYO9B CPPED1 TCF7 EML2 MINDY1 CDKN1B ARHGEF1 APP DSC1 THYN1 RAB3D MLYCD WASF2 MNDA ACAP1 PPBP SH3BGRL DGKA STAT4 PRTN3 TREX1 S100P PTRHD1 HECA CIAO3 TKFC ARPC3 SSBP3 EIF2D MAP4K2 PLEK KRT6B CDC42SE2 DCPH1 AHCYL2 GPA33 TES RAPGEF6 BABAM2 PRDX2 CASP3 ADH5 RNF31 RABGAP1L PRDX5 GON7 SAE1 SLITRK3 BORCS6 ALDH16A1 FNTA RIPOR2 NGLY1 GBP1 SERPINB3 DPYD DAP NAPRT S100A6 SCML4 HACD4 MDH1 SIRPG ELMO2 NAE1 DERA GLG1 CTSD HMGN2 CHMP7 JADE2 MYCBP2 DFFA STX7 NUDT16L1 TRPV2 NIBAN2 NR2C2 FBXO22 S100A9 SEPTIN1 CIAO2A H1-3 MYO1F ERGIC1 ALDH2 HAGH SEPTIN11 PSMD5 RAB22A PLCL2 ANKRD44 NHERF1 PTGR2 ITGA2B PSME1 NUDT3 RAB4B GIMAP2 UBE2C RAC2 AKT1 PRUNE1 DIAPH3 CNOT7 KIFC1 TBC1D5 RHOG RNASEH2C COX6B1 UBE2L6 LAIR1 THUMPD1 GCHFR IKBKB ACTR3 MAP2K1 WASHC5 TBC1D1 HNRNPUL1 IFITM2 EPM2AIP1 ETS1 PAG1 CARD11 CALML5 GMFG RPS6KA1 SHC1 COQ6 CLTB PARP12 CLYBL PGLS CORO7 ATOX1 PLCG1 CAPZB SLC44A2 SUN2 UBA2 PGM1 IDH1 BRK1 NCOR2 FCHO1 AGO1 CRKL CD3E LXN GIMAP1 HPF1 ZYX HBB PPOX CD4 SCLY AZU1 AKAP8L H1-1 MED20 GP1BB TXNDC17 ACYP1 CCDC9 ETFB MT-CO2 DDX60 BLOC1S3 CAP1 VPS11 DOCK2 FLNB CNN2 PPP1R21 MRE11 SCRN2 RPS6KA5 GOPC FAM107B UBLCP1 GPSM3 PACS1 NBR1 RIN3 SENP7 MTMR12 ARHGEF6 NFATC3 VPS4B IKBKE RNASET2 TRAPPC6B PTPN18 IRF3 ABI3 GINS1 COMMD5 ISG15 LSM5 CLIC1 ELANE ATG5 PDCD4 TAGLN2 TOM1 RPA2 CMPK2 STK4 MIEN1 TMSB10 MPP1 CRIP2 AHCYL1 CNOT6L ANKRD13A CIB1 AAK1 ARHGEF18 TSNAX GUK1 PKP1 GSTM4 TTC9 LRRC57 TBC1D2B ALDOC KIF5A EIF4EBP2 MAPKAPK2 VPS33B PPP2R5A RASAL3 COQ7 ITPKB ARPC1B EPN1 ACAP2 ADA DCPS TOLLIP RMC1 FYB1 AP1G2 ANP32E G6PD FHL1 RRN3 DDX19B GALK2 RASGRP4 PRKCB COX7A2 ITGB7 GRHPR NCALD SPTBN1 SYNE2 PDCD10 GSTM1 F13A1 SIT1 CTSB PAFAH1B3 MSRA EPPK1 DNAJB2 RBL2 GAA DPP4 FCER1G PARVG ANXA5 WDR91 HMCES RPA1 SH3GLB1 LSM3 RAC1 ABLIM1 SH3GLB2 PGGHG GPRIN3 GALK1 SERPINB9 CAST PREP CYLD UBASH3A F11R SMARCA1 OPTN TRAT1 STMN2 KIF11 NMNAT1 PRRC1 BANF1 NCAPD3 SCRN1 CFDP1 EML3 ABHD14B FOCAD PRKAA1 DPYSL2 AHNAK AKAP13 RFLNB AGAP2 DENND2D FKBP1A PANK4 ACTN1 NIPSNAP3A LNPEP S100B MBP MAP1S NECAP2 GYS1 DNM2 ASPSCR1 ARRB1 VAV1 ASAP1 OTUB1 ISG20 ACTBL2 GGACT CRLF3 BCL10 MAX XPA TXNIP NEK9 HEBP2 UBA6 RGS19 MAPK1 CBL ECHDC2 ANXA1 CD3G SAP30L SELL FNBP1 DCK ZNF276 LDLRAP1 SULT1B1 NFYC NAXE CAMK4 ZMYM2 DYNLL2 H1-10 PLEKHO2 H1-5 TLE5 CAVIN2 UBE2V2 SELPLG CCM2 CCT6B LEF1 HBM ARPC2 SOD1 LPP FKBP3 DNAH8 PLEKHA1 MYL9 THEMIS AKR7A2 GRK5 PIK3R1 EPX ARAP1 HIBADH NAXD COQ5 FLYWCH2 ERAP1 GRK2 PEDS1 ITM2A CAPZA1 PPP2R2D LTA4H TRADD FAM169A HP1BP3 NIF3L1 BLOC1S5 PARVB DLGAP4 SAMD9 AGPAT1 DGKZ STK17B HSDL2 CYFIP1 ARHGAP1 NIT1 CBR1 PAK1 CUTC VPS26C IDH2 PARP4 TLN1 PLCB2 NUSAP1 JAK1 GIMAP7 APIP H1-2 NTPCR PIP4K2A IFI35 RAB5B PRKAR1A GGPS1 ING1 MAP4K1 CYTIP DTX3L SHFL PIBF1 PPM1A GNAI2 SEPHS1 MYL6 WDR76 NQO2 TBCC UTRN PYCARD DPH6 SEPTIN7 AKNA HERC1 LSM4 RELA NECAP1 GLOD4 FLOT2 USP47 GNAI1 WDR37 OAS2 PGM2 NMT2 ARPC5 CASP4 PIK3CD PECR CD14 TSG101 NPEPL1 GALT HERC4 CNPY4 DNAJC8 GSTO1 RNASE3 BIN1 NUCKS1 AP2A2 FGA RPS6KA3 PPIA GP1BA APAF1 PXN RASGRP2 RBBP9 CASP1 ARPC4 CDK5 AMPD3 ADPRS MSH3 LSM2 POLE CARD19 PARK7 DNAJC13 ARHGAP15 HMGB3 CYRIB GSR MTPN NUCB2 SEPHS2 NUDT2 PDE6D CUTA CAPNS1 STK26 HVCN1 KIAA1671 MDFIC UBA7 CSRP1 PURA SERPINB1 UIMC1 STAT5B TBXAS1 MAP2K6 PSMB10 RETREG1 ACYP2 ARHGAP30 ISCA2 LIMD2 NOA1 MYADM FN3KRP CAT HDDC2 INPP5D UBASH3B MYH9 CCDC88B BPHL TSLIG3B NDUFS6 ABRAXAS1 KAT8 MDP1 SFN HDGF NSF HEBP1 ITGB3 SDCBP LYZ TRAPPC9 PLIN3 EHBP1L1 MPO WDR44 ARHGAP27 SERPINA1 ITGA6 CZIB PACSIN2 GLRX SYTL1 NFYB DCUN1D1 ENGASE UBE2N CSK PPP1R7 DOCK9 ACADS CD9 CAMK1D GSS ROCK1 PPM1F IFIT1 HINT1 NRF1 PTK2B AKR1B1 SIRAL1 ATP13A3 LASP1 MTHFSD MCU PRKCQ CD3D COMMD10 CCNY VCL ADSL RSU1 GLO1 PRMT9 NADSYN1 ABRACL PAXX YWHAZ CASP7 HBD GPX4 LAT CRYL1 CRIP1 IRAG2 TPK1 CYBB EVI2B MGST3 THEMIS2 OGA PRPSAP2 DOCK8 CRTC3 CBX8 GRAP GGCT GSDME STK17A FBXO6 DBT GNAT1 WDFY1 ATP2A3 TATDN1 PRKCH MPI PYGB BABAM1 GSTK1 HSD17B8 ERBIN NCK1 PIN4 ARHGAP9 LYPLA2 TAOK3 CAPN1 CDK3 ERMP1 NUDCD2 RPA3 UROS LCK DHRS1 SP100 FGG BAX UBE2I CTSG IPCEF1 NUTF2 BRCC3 CAPZA2 FGB SMTN BKGD ITGA4 ILK WAS MECP2 ACTB MX1 MAPK3 STAMBP RASA3 NAT1 NIBAN1 NLRP1 POLB LGALS1 KCTD12 TPM1 CXorf38 HMGCL PM20D2 RP2 BDH2 YWHAB WIPF1 TNIK TMA7 GIMAP8 BCL9L HAUS1 TMIGD2 TPM3 GIMAP4 RNH1 CCDC158 RCSD1 PGK1 NISCH ARHGEF7 HCFC1 INPP4A PPP3R1 TIPE2 DCD SBF1 PCIF1 GABPA NCKAP1L CD247 VASP LRCH4 ARHGAP25 AAMDC FLOT1 ELF1 STAP1 ANP32B ADA2 PKN1 HBA1 PECAM1 IGF2BP3 S100A8 SPTBN2 PRXL2B PSD4 SPATA13 OAS3 C1orf50 COX5B TRAF3IP3 PARP10 ABHD10 SERPINB6 BRD3 CAMK2G DENND4C SYNE3 ACO1 CD27 NAGK PSMB8 WIPI2 PTPRA PRDX6 ALAD ANP32A ACTR2 HEXB CRYZL1 MAPK14 NDRG1 CSTB FAM114A2 VPS26B CHKB HDHD3 LZIC PTMS LGALS7 AP1S2 EIF4E3 CYTH1 PIK3R2 CRTC2 HCLS1 APOBEC3C RASA2 SSBP2 TECPR1 PPCS NLRP2 ABI1 PYGO2 TSC22D4 DNPH1 DOK2 KYAT1 SEPTIN6 WDR81 MAST3 CTSZ LY9 HMGB2 CRBN PRKACA PML CARHSP1 SASH3
Column: mmc3.xlsx-Th17_vs_Thp_Down_at_24h-Proteins_detected_as_differentially_expressed_between_Th17_and_Thp_and_up-regulated_in_Th17_when_compared_to_Thp_at_24h

Genes (925): MSMO1 BAZ1A RRP15 CUL1 MRPL43 REL RRP12 MRPS7 GRAMD1A RLIG1 IRGQ PAXIP1 RRP9 RMI2 SYNGR2 CWC22 TMEM214 KNOP1 DNAJB6 SEL1L MMGT1 RPL29 DDX47 PWP1 FAR1 WDR3 GNA11 MRTO4 SEMA7A CTU1 SAMSN1 PARL TRABD SLIRP RIOK1 FAM241B RFTN1 BAZ1B COLGALT1 PTRH2 MRPS34 PINX1 EXD2 PHGDH ELAC2 GEMIN5 MRPS5 DNMT1 EYA3 BZW2 JUND MRPS18A EPRS1 GFM1 ETNK1 HEATR1 BCCIP MRRF LPCAT1 LLGL1 TFB1M PSME3 GFPT1 STOML2 WDHD1 KPNA6 SLC27A4 CDC27 YTHDF2 TP53I11 LRPPRC EMC10 MCMBP HPDL TXNDC5 ATP13A1 AAMP EEF2 C12orf43 FASN GADD45GIP1 DNAJC3 ANAPC1 MAK16 CCDC137 MRPL4 LEMD3 AFG2A RSL1D1 GSPT1 DTD1 NGDN TIMMDC1 CHAF1B TMEM165 SEC11C GART RPL7L1 RPL13 EIF4G3 SMC4 YIF1A STAU1 NPM3 LARP4 HLA-A NCOA3 TRAP1 LRPAP1 SIRT6 RDX EEF1B2 DDX21 DDX24 CD2 ANAPC5 TOE1 PGRMC1 ZC3H8 BMS1 HEXIM1 OXA1L GLS ZFP36L1 SPART FKBP4 EIF5B QPCTL BRIX1 SPOUT1 SLC4A7 ERAL1 ARL1 MLF2 ALDH18A1 RAD18 FOXK2 GOLT1B PDCD2 UBAP2L CAMSAP2 CCNT1 REXO4 SLAIN1 RECQL5 MGAT2 MRPS26 KRR1 IER3IP1 DDX56 HLA-C ATP6AP2 MACROD1 HMGCS1 APOL2 TOMM6 KPNA4 ATP1A1 FDX1 TOR1AIP2 TFDP1 NLN ABCD3 DHX36 CYP51A1 PTRH1 AGGF1 TMEM128 NOL11 PPIF DDX55 NOC2L RRP1B RRP36 MRPS14 PNO1 LETM1 SHKBP1 DHODH FANCI MINPP1 EIF4G2 KIF15 ZFAND5 FBXL6 NUP153 PES1 IPO11 IARS1 TM9SF2 GID8 PAF1 NOLC1 WDR6 EMC1 TNFAIP8 TIMM21 ASF1B CHCHD1 CCDC59 MORF4L2 TRMT10C BASP1 RCN1 SMN1 GNL2 NAA25 CD226 MTHFD1L SLC38A1 ANKRD17 LIG1 DDX49 PSMB6 UBIAD1 RBM19 RIOX2 TRMT112 RPL27 AARS1 SLAMF1 GRPEL1 AHSA1 MCM7 UBAP2 SLC7A5 PLS1 HLA-B EBP NIP7 CTTN DNAJC7 POLD1 SLBP GPHN PRDX4 PRMT1 TMX2 ZCCHC3 KLC2 UBE4A POLA2 NAP1L1 IFRD2 TYMS PSAP DDX10 DCP1A RAB27A RB1 TRMT5 PFKM FABP5 NOM1 SHMT2 WDR43 NPM1 PABPC1 FDPS URB2 SDAD1 MARCHF5 GTPBP4 BUD23 RPF2 MRPL48 CDC123 LSM14B AP1M2 AK6 RIF1 SERPINB2 HACL2 RRP7A EIF2A TUBA1C PVR TNF PUM3 DNAJA1 DHFR TSLIG3A RPL9 POLA1 MALSU1 RPL3 MRPL49 KDSR NOP9 HSD17B7 GRWD1 CLK3 YME1L1 PDXDC1 NOP53 AAR2 TOMM40 GNL3 TOMM22 MRPS31 TIMM44 NIFK ALKBH6 SLC25A32 SFXN4 EAPP ATP6V0D1 HNRNPAB DIMT1 NUDT9 ACBD5 HAX1 MCM2 MCM5 CSNK1E MRPS23 JUNB CD40LG NAT10 PWP2 ATL2 PFKFB3 TOMM34 MAD2L1 CSNK1D SCO2 JAK3 IPO5 ANKHD1 COX17 ANKLE2 RRP1 PDCD11 DNAJA3 GTF3C2 ZNHIT3 DHX33 POMP SRCAP CELF1 WDR75 NUFIP2 MRPL1 GNL3L RPL34 MRM1 PI4K2A PABPC4 XPO5 TXLNG TRAF1 GTPBP10 DUT SIRT1 RANBP9 MRPL10 HSD17B12 UBE2T PALM2AKAP2 NAB2 RPL19 SOAT1 TOMM20 CLPTM1 RRM1 MRPS25 NEMP1 HDLBP MYOF TSFM CHORDC1 LRRC8C RBM34 TANGO6 FAM241A RPL37A TTI1 SRPRB ARFIP2 FDFT1 RPL15 MAT2A SERPINH1 BTAF1 PDIA6 DDX3X TAP1 GALNT2 LMNA POLR1E ZW10 RPL18 DHX37 SLC3A2 RPL28 DNAJB12 GTF3C1 MRPL45 GABARAPL2 LARP1 POLD2 MTHFD2 MRPL14 TNPO3 MANF THADA JAML NAMPT AHR NOP14 CD109 MRPS9 YJU2 GEMIN4 YTHDF3 YBX3 IDI1 MRPL9 DDX20 ECSIT RBBP6 HSPA5 SMG9 TRMT1 BTF3 POLR1C DDX27 NVL GOLM2 PAICS SLC25A10 MRPS17 PRRC2C VMA12 METTL1 RARS1 TOPBP1 GPAT4 PNPT1 PPAN PANK3 TIMM17A WDR36 BCAT1 TARS1 EEF1G ZNF598 NCBP2AS2 RMDN3 RPS25 NSA2 RPS16 KCTD10 CCL20 PTCD3 EBNA1BP2 LARP4B SRFBP1 NOL8 SYVN1 SEC24D ATP6V0A2 ABCB10 TTC27 CDC73 POP1 MRPL3 ATXN2 DDX51 NOC4L UTP6 ASNS POLD3 CLUH ZNF593 HSP90AA1 CTPS1 UBE2S MTX1 NCAPD2 RPAP3 ICOS AGFG1 DHPS RBPJ OGFOD1 HM13 TMEM33 WDR74 TOMM7 RCL1 RFC4 SENP3 ZFR C12orf57 PMPCB ELOVL1 FASTKD4 UTP20 CGAS MAP4K5 DNAJA4 ZNRD2 DAP3 HUWE1 MTFP1 DNAAF5 PRIM2 FASTKD5 RPL7 TMEM97 RPL35A GOLGA2 SEC61B EZH2 ZNF326 FASTKD2 ATP1B1 ORMDL1 COA7 MRPL39 POLDIP2 PRIM1 EXOSC9 NACA NOB1 LONP1 POLR2H HSPBP1 DNAJC21 NDFIP1 TIMM50 DDX50 BAG6 NME1 KDELR1 WDR46 CDKAL1 NSD2 MCM6 AARSD1 DCAF1 EIF4B ARL8B MRPL22 PAK1IP1 NME2 RPS23 HSBP1 XTBD1 NCLN ZNHIT2 DCAF13 HSP90B1 FXR2 ARL6IP1 CHAC2 POLR1B ZMPSTE24 PELO TRMT11 SLC16A1 HIGD1A RPF1 SEC63 LYAR EMC3 LRRC59 MRPS35 MCAT NOAZFP MKI67 BPNT2 IMP4 PPP1R10 ATAD3A RABGGTB TOR1B TTC4 UPF1 NAA50 CNOT12 UHRF1 TXLNA RANGAP1 EIF4EBP1 METTL15 PPP2R1B UTP14A CD63 ECD SLX9 MVD YARS2 SELENOI ZDHHC13 DCUN1D5 YBX1 NOC3L DOHH ATAD2 HK2 MPHOSPH10 HSPA9 CERS2 IPO7 NSDHL PSAT1 URB1 CAPRIN1 TSR1 SEPTIN4 HSPA6 TOP3A AGPS RPL36A RPS19BP1 SLC38A5 EMC2 TBL2 COIL SND1 MRPS22 PRORP ACACA BSG MED19 MRPL12 TGFB1 SLC35B2 NUP188 SCAMP3 GTF3C3 DIS3 TFB2M RPS27 IFI44 MCM3 NAA15 MTPAP RPS9 EMC7 DNTTIP2 HYOU1 LUC7L HCCS CDK6 MRPS18B MRPL27 CLIC4 ZBTB21 ACSL4 ELL UTP3 MRFAP1 ECE1 TIMM8B PREPL STX12 ECPAS MRPS6 POLR1F CDK4 ICAM2 HLA-G PC NOL7 QSOX2 CANX RANBP6 KCTD5 HSPH1 MYBBP1A BYSL PDCD2L KPNA2 KLF16 DDX5 PAM16 BZW1 PCLAF UTP4 TMUB1 MRPL32 CDK2 RPP30 HAT1 SH2D2A SMIM12 TPT1 SMARCAD1 ANAPC7 MLH1 ELOVL5 CLPB DNAJC1 SGPL1 IVNS1ABP UTP25 PFKP NOP2 RPP25L LMAN1 PGAM5 IMP3 CLPX NABP2 ELOA CD82 GCLM BCL2L1 PSMB5 PRMT3 OAT HSPD1 TNFAIP3 ACAT2 WDR4 G3BP2 SRPK1 KIF21A MRPL19 QTRT2 HSPA13 DHCR24 PYCR2 GPATCH4 SRPRA TACC1 TNFSF14 SERINC1 PARN CSDE1 LSG1 RPL6 CCDC86 RPS6 CLASP1 UTP18 TOP1 PYCR1 TELO2 TRIP6 PSMB7 TENT4B ATAD3B MRPS27 NRDC DNAJB11 PUS7 ZCCHC9 IRF4 ATXN2L ETF1 IDE SRM FTSJ3 APOD FSCN1 NOP16 DDX18 RIOK2 SMARCA5 NFKB2 EMG1 ROMO1 NCDN SLC1A5 SLC2A1 TMEM126B RRS1 UGDH MRPS2 DIP2B KPNA3 RHOT2 MSH6 NOL6 WDR12 GTF3C5 TTF2 PCNA MRPS28 TBL3 CDK7 CDCA7L TTI2 GIGYF2 RBM28 VMP1 WARS1 TCAF2 B2M TMEM70 CHD8 NOL10 P4HA1 MRPL37 FHOD1 EHD4 DHCR7 CERT1 FHL3 DCTPP1 P4HB RPL13A MRPL44 PFAS SMC2 ATP6AP1 MRPL55 DDX52 SCRIB DESI1 TDP2 ACSL3 RPL22L1 SYAP1 C8orf33 UBXN4 ARMCX3 IREB2 ACOT7 MRPS16 POFUT1 TMEM167A NMD3 TFRC ATP2A2 CCDC47 EED CLNS1A CHD1 DERL1 DNAJC2 NUDC RRM2 JMJD6 SLC25A19 WDR55 ZPR1 MTREX TCF25 HELLS MVK RUNX3 SSNA1 NAF1 IMPDH2 SEC23B CHEK1 TGS1 ACSL1 ARMC6 FNDC3A ACLY MRPS24 CENPF TSR3 VDR CEBPZ YRDC SERBP1 ERG28 TMED3 NEMF SLC30A5 MCM4 PPP1CC BOP1 HSPA8 MCL1 LTV1 ATP1B3 SQSTM1 METAP2 HSP90AB1 AATF IPO4 ZNHIT6 NKRF FOSL2 LEO1 DDX31 RDH11 CMSS1 G3BP1 EDC3 CYB5A RBIS DHX30 RSL24D1 STUB1 MRPL15 MIB1 CD200 MORF4L1 NFU1 CEP170 UTP11 SLC29A1 RALBP1 USP36 ESF1 ACOX1 UBR5 POLR1A EIF4A1 RPL8 POLR1G SPTLC1 PIP5K1A CAD ABCF2 CDC34 MRPL50 YIPF3 DDX54 SUZ12 PATL1 IFIT2 RPL26 MRPL17 TK1 GRSF1
Column: mmc3.xlsx-Th17_vs_Thp_Common_Up-Proteins_detected_as_differentially_expressed_between_Th17_and_Thp_and_up-regulated_in_Th17_when_compared_to_Thp_at_both_24h_and_72h

Paper: PMC6330361 (part 3 of 4)
